Gene lists read by software from the paper's tables and supplementary files (Rummagene). Names were converted to human gene symbols, whatever the organism studied; row order is not kept.

Genes (12): HPRT1, OGT, PSMB4, PSMD14, NRF1, PSMC6, PSMC1, PSMD3, PSMB7, PSMC4, PSMD6, HCFC1
Column: e00252-18.nxml--Gene_name
Caption: each sample with the StepOnePlus real-time PCR systems (Applied Biosystems) using primers listed in **Table 2**  Primers and probes used in mRNA expression analysisForwardPSMC1PSMC4PSMC6PSMD3PSMD6PSMD14PSMB4PSMB7OGTNRF1HCF-1HPRTHPRT probe

Paper: PMC6094050
